Paper: PMC2685781
Source: Rummagene, which extracts columns of genes from supplementary tables. Genes are given as human symbols even where the study used another organism, and not in the table's order.

Column: 1741-7007-7-16.nxml--Receptor
Caption: a panel of defined ligands for TLRs 2, 4, 5, 7 and 9 (Table **1**)  Details of toll-like receptors (TLRs) stimulated in cellular assaysTLR2TLR4TLR5TLR7TLR9
Genes (5): TLR2, TLR4, TLR9, TLR5, TLR7
